Paper: PMC4710094
Gene lists read by software from the paper's tables and supplementary files (Rummagene). Names were converted to human gene symbols, whatever the organism studied; row order is not kept.

Column: v1.xml-Table_1-Region
Genes (7): MT-ND1 MT-ND2 MT-ND3 MT-ND4 MT-ND4L MT-ND5 MT-ND6

Column: v1.xml-Table_2-Region
Genes (5): MT-ATP6 MT-ATP8 MT-CO1 MT-CO2 MT-CO3
